Gene lists read by software from the paper's tables and supplementary files (Rummagene). Names were converted to human gene symbols, whatever the organism studied; row order is not kept.

Genes (14): SF3B3, ATG4B, TRAPPC10, ATG4C, PDK1, MTERF3, BECN1, ACTB, ATG5, RHEB, MTOR, FBXO5, SIRT3, MAP1LC3A
Column: mmc2.xlsx-Table_S1-Table_S1_Primer_sequences_used_for_RT-qPCR_analysis
Caption: Multimedia component 2

Genes (34): PIK3R4, ATG9B, MAP1LC3A, BECN1, ATG3, ATG16L2, SH3GLB1, MTOR, ATG7, RB1CC1, PIK3C3, TSC2, ATG4D, PRKAA1, ATG101, PDK1, ATG10, MAP1LC3B, ATG4B, ATG4C, ATG2B, ATG9A, ATG13, ATG12, RUBCN, ATG5, ATG16L1, TSC1, ULK1, GABARAP, ATG2A, AKT1, ATG4A, RHEB
Column: mmc2.xlsx-Table_S2-Table_S2_Differentially_expressed_autophagy-related_Atg_genes_between_subgroups
Caption: Multimedia component 2

Genes (1063): CRAMP1, MYBL2, TRIP11, SPATA33, CENPC, CHCHD5, KANSL1L, RAB8B, PSMA4, SCRG1, DELE1, HMBOX1, CHST5, ATG101, TRIAP1, TIMM8B, RABGGTA, RND1, TMEM205, SYNGR2, SAFB2, PIGW, TBC1D9, TSLIG1, CCDC125, THOC7, UBE2V2, ZG16B, ZNF214, AGAP4, TMEM161A, TMEM87A, MRPS25, FRS2, ARPC1A, CHORDC1, FHIP2B, CACFD1, ZBTB7B, WDR59, NFAT5, ZFPL1, MAPK14, ALKBH7, NUDT12, GFRA1, PREB, TMEM209, CCM2, PLOD3, MVK, INA, THEM6, NDUFAB1, CCDC171, TMEM179B, MRPL24, SIRT3, TRIO, RGL2, VWA1, RSBN1L, STK38L, CBX1, PPP2R1A, NMI, UBXN11, LMX1B, EIF4EBP2, ATG10, NAPEPLD, RAB12, PDZK1, TSPAN13, AASDHPPT, RAP2A, NRIP1, GNB4, METTL26, CDCA5, LYPD5, ZCCHC8, NFKBIE, ZNF225, TAF1C, CCNE1, MMP1, DICER1, PPFIA1, ESCO1, SSH3, RPS20, SERGEF, DNM1L, MIEF2, KLF6, HS1BP3, AEBP2, IKZF3, SCRN2, ATP8B1, CAVIN3, SERPINA5, DEXI, NUP93, CDC27, COA6, PPIL1, GPX7, E4F1, FAM241A, SPATA2L, GPATCH2L, PIM1, TMEM106B, MAP2K1, ACTR3, GXYLT1, SLC43A3, MRM3, CLIC1, SON, LIG4, NFE2L3, RCC1L, ZNF76, RYBP, FBXO10, CD320, TMEM65, IL6ST, COX6C, CENPN, ACIN1, AVL9, SUPT16H, NT5C3B, TRAPPC10, RAC2, SLC6A2, RHOQ, DNAJC14, EPB41, CREBRF, FGFR1OP2, FBP1, CCRL2, RBM24, SERF2, HS6ST1, HSD17B4, MED13, CALM1, SOD1, ARL2, ACOT4, ATP6V1E2, WDR6, ZMYND11, ZFP36L1, PCSK4, PM20D2, ACOX2, BORCS6, TCF19, PPARA, AP2M1, ATG4D, ASNSD1, HERC2, RASEF, UBN2, LDLRAD4, SLC25A29, CHMP6, PHYHD1, S100A6, SHISA4, GASK1B, PISD, MED13L, DUSP23, GOLT1B, ATG12, RBBP9, NIFK, CHAD, TNRC18, FLYWCH1, IFITM1, ATP5MK, PIK3R4, EIF5A, ANKRD40, YWHAG, HNMT, UBB, PLXNB1, TANK, HIF1A, TUBB, GGH, TBX3, SLC36A4, RNF141, RNF6, USP32, KLHL20, TPT1, RPRD1A, C16orf86, TSPO, BTBD7, XRCC6, BCL2L1, GINM1, RBMXL1, SLC25A39, TOMM70, LENG1, RNF24, MRTO4, PNPLA8, DBNDD2, ATP13A3, TP53INP1, ARL16, MEGF9, CCDC82, RECQL4, PTPN12, FBXO11, ABLIM3, TMF1, IMPA2, CHEK2, RPS10, L3MBTL4, PCNA, RB1CC1, TYMP, GAPDH, CCNK, BOD1L1, CTSF, BBS1, MKS1, STK11IP, WDR82, PPDPF, SF3A1, POLR1F, TNKS, RALB, SLC6A11, RAB3GAP1, VKORC1L1, GTF2H5, ZNF180, CDK2AP2, TUBB8, POU5F1, TOP2B, COX4I2, PRR22, MAMDC4, GATAD1, ATG2A, SH3GLB1, GPR132, SLC25A33, SETD3, MTMR10, YME1L1, SF3B3, ZNF625, KIAA0586, TRIM23, TIGD5, FOCAD, SYCP2, IRS1, PPP1CB, CCNT2, RAB27B, RER1, SPHK2, TRPV2, UQCRC1, HAUS6, ZSWIM4, OGFR, SIX5, ABI1, PAK1IP1, ZNF841, SIGMAR1, FRRS1, DHX36, MACF1, PRKAA1, MRPL39, JRKL, SAP130, POMP, DMAP1, CEP126, USP12, HSPA12A, ANO8, BATF, GCHFR, TET2, CSF3R, FBXO28, HEXIM2, TVP23A, KIF27, SCYL1, TSC2, C1orf56, DIS3, KLHDC8B, KPNA3, BCL2A1, ENTPD6, NTN4, ATG5, DCLRE1C, ILK, NFIA, CD2AP, RPAIN, SYNJ2BP, RPL14, LMLN, CCNG1, RPLP2, SLMAP, SALL2, VXN, SHARPIN, DPY30, PLA2G4F, LAPTM5, CALCOCO1, DLG4, LRRC14, SAC3D1, ZNF32, UCK2, LATS1, SLC38A2, GNA11, USHBP1, FERMT2, MACIR, CCDC9B, SCCPDH, ZBTB17, NPIPB3, SDR39U1, PIK3C3, POMK, THRA, CDPF1, PSME3IP1, NT5M, BAZ2A, TRIM66, GSTCD, SMC5, PRKDC, ELOC, TICAM1, TBC1D3B, MTBP, AJM1, POLR2K, RPUSD2, FASTKD4, SHOC2, GPR19, EPOR, PIK3CG, ATP11B, EVI5L, THUMPD2, B4GALT2, SLC33A1, BRF1, TSC1, HSPB1, NDUFS8, UEVLD, C21orf91, HNRNPR, ZNF644, MCTS2, SLC38A1, TTC17, YIPF4, MT2A, ATG7, HNRNPDL, EIF4G2, FXR2, SEL1L, RANGRF, EGLN2, EED, BCL9, NUMA1, DDT, TTC8, IFRD2, MTAP, LONRF2, EIF2AK4, TANC1, HMGXB4, TMEM185B, CCDC59, RNF168, CARD16, HOXA1, CCDC124, TIGD2, NCKAP1, CEP350, SSU72, TYMS, ATAD3A, ZKSCAN5, ANKRD50, SRPK1, DIPK2A, ZNF219, RBM38, PTP4A3, LY75, NF1, TAPBPL, AKT1, ENO3, ACAA1, EBPL, ELAVL1, RPL22L1, CHRNA10, ZNF282, RBL1, TSPAN17, TACO1, LONRF1, UBASH3B, MT1X, PELI1, NDUFS4, WAPL, RASSF7, NUBP1, RHEB, ME2, REEP6, LDHB, ITGB5, XPOT, HSDL2, GTF2H4, MARK4, CMYA5, SLC39A11, BTN3A3, POLR3E, GMPS, RUNDC1, GPS2, ERCC4, TMEM127, EIF4EBP1, SHROOM3, MAP1LC3B, ERGIC2, DSG2, PSMD7, DUSP5, RANBP6, ARMC6, EFNA4, BIRC2, STK38, C14orf119, PIGT, ANXA9, ADCY3, AXIN1, IKBKB, DUSP4, SPC25, AMFR, AKAP10, SEMA3F, OXLD1, SKI, MAML2, HMGA1, STRBP, PSMD12, RNF41, PIAS4, BTBD9, CNPY2, CNTLN, KLHL21, TWF2, GSDMC, UNC45A, EPM2AIP1, NT5E, DVL1, DHRS2, AK7, RBM17, GABARAP, UBE4A, CALR, STX1A, RAB22A, NBR1, CLIP4, ZNF395, MAP4K2, SRD5A1, ZNF154, ITPRIPL1, DGKE, INTU, BACC1, DBI, CKAP5, TOX4, NAT9, UBXN6, CENPV, NXPH3, IFITM3, RAB5B, DIXDC1, RHOT1, TOX3, WIPF2, SLURP1, MLLT6, MCCD1, LYPD1, FAM20C, LSM10, TSNARE1, ZBTB6, RPL7L1, HSPH1, POLR1E, MRPL37, ZNF589, ZFP91, NUP88, CTPS1, MPHOSPH10, RPS15, RBM42, SMNDC1, CMTM7, SEC61G, TMEM26, NIP7, NDUFAF2, S100A9, SMCR8, SUCLA2, CCDC77, TUBA4A, CXXC5, ATG9A, CSTB, BTBD6, CAB39, MPZL1, APPL1, CTTN, PLAAT4, ARSG, ACBD4, ATP5PO, SNAPC2, LRRC27, SFPQ, CRIP2, HPDL, RFFL, CPTP, PGAP3, ZNF354B, SMURF2, SLC9A1, IPO13, CFL1, PSME4, OTUD6B, STC2, TMPRSS5, HMBS, ATG4B, KLHL12, PLIN5, ZNF471, TPRA1, TMEM123, RAI1, MINDY1, C11orf52, ULK1, SCD, GTF3C5, MAT1A, ICAM1, PLA2G12A, SLC39A3, RPAP2, PLAA, POLR2J3, ESCO2, PDE3B, RSRP1, PIK3C2A, GAPVD1, IFNGR1, C5AR2, ACAP3, CFAP410, ZC3H13, AMPD2, PSMG1, PDSS1, CXCL16, TCIRG1, BNIP1, TCF12, TTC39B, COP1, NDUFC1, ZBTB4, MRPL52, SNF8, MRGBP, TTC3, ZNF444, AIDA, BOLA1, ZIC1, GALNT4, DOHH, RWDD2B, TLR1, PPARD, SNRPD1, NPC1, ABCD3, LYRM9, SCO2, SYTL1, SBSN, SLC22A5, YAP1, ZBTB37, KRT32, MIER2, FAM89B, P2RX5, YY1AP1, YLPM1, GTF2A2, DDX54, TSLIG3A, DGKD, BRI3, NAT1, DDAH2, HDAC10, XPO1, USP38, SUGT1, C20orf96, EIF6, ABRACL, RNASET2, ZNF768, CFAP91, MXD4, MAP3K1, EAPP, BAG4, PRICKLE2, GPN3, VAMP1, CSTF2T, ACTR2, YBX3, IFITM2, ARF4, ANP32E, STK4, PSMB5, KDELR2, CDC42EP2, SGF29, PRDM10, ADAMTS3, CBL, MTG2, EPN2, CBX4, CHD6, SH3BGRL3, CLTC, SPTBN5, INSYN2A, XAB2, TTC36, RNF8, POGLUT3, P4HTM, CTU1, ZFC3H1, CHD9, ATG3, PYM1, TMEM102, ZNF777, CCAR2, GOLPH3, PRTG, TLCD3A, IGHMBP2, ZNF844, MAN1A1, ILRUN, RAB1A, CDK8, RRS1, CTR9, GZMB, TRIM58, MAP3K2, MBTD1, C2CD4D, GTPBP3, TFPT, TAP1, DPH2, ZNF414, YBX1, ZNF717, BPTF, ENGASE, DYNC1H1, CCDC12, LBX2, TIRAP, ZNF124, NLRX1, IL12RB1, ORAI3, PSIP1, NPNT, SPART, NISCH, GINS4, ZNF428, CREBBP, AREL1, MAFK, WDR77, RIC8B, ABCD4, PTP4A2, BATF2, SPNS3, RSU1, SLC39A6, TBC1D1, GALNT7, TMEM14C, LMBRD2, ATG4C, SFT2D2, SLC40A1, NUDT1, LTBR, LRSAM1, SLC30A6, RORC, A2ML1, SPRY1, PLAAT1, KCNN4, ACP5, FUZ, SOCS7, MRPL43, S1PR3, MALSU1, RPL32, KCNK5, ZNF239, SMG5, ECT2, EID1, WDR18, RSRC2, BECN1, TNFRSF25, MTERF3, TARBP1, CDC25B, MCRIP2, ARFGAP1, WAC, DNAI7, MICAL3, NRM, SCAND1, S100A11, UBQLN1, CYB5B, DNALI1, RNF213, ATAD3B, PWP1, IQCC, LIAS, RPL17, ZHX2, ZCCHC2, CCNY, RTF1, AFF1, IVD, RAMP2, FUT3, RBM19, THAP3, PSMB8, PRPF3, ITGA9, MTOR, CARS2, CALML5, RPL18A, SORBS3, PURB, TOMM40L, KCMF1, RTL6, FJX1, MIA, PPP1R7, PGR, USP35, RITA1, PSMB2, PIK3R1, BAZ2B, MT1F, NAGPA, TMEM184A, PNKD, PER3, KLHDC9, NSD3, PRELID1, TUBA8, CD59, KCNQ4, CAND1, MRPL14, LCMT2, FKBP1A, CDC5L, GLRX3, RNASEK, ASF1A, ITGA3, ATP5PF, SRARP, POMGNT1, FBXO5, MATR3, NOL7, ZFP82, TMEFF1, PPTC7, BTG2, PLK2, C5orf34, RPL38, RABL6, SLC35B2, PRTFDC1, CARD10, HEXIM1, ERBIN, TECPR2, TMEM94, RUBCN, NECAP1, NMT2, OPN3, QTGAL, ATG16L1, OPRK1, USP15, LY6D, TRIM8, SMAD3, KCNJ11, GEMIN4, FANCA, NOL3, TMEM39A, ZNF671, COQ10A, SYNE2, SRRD, UPP1, C1GALT1, ARPC5, PRKAR1A, ASAP1, ZNF765, RAD51AP1, ANKEF1, ARL5B, EFNA1, XRCC2, MAP3K11, ADIRF, CLOCK, PARVB, RTCA, DPM3, VAMP8, HEATR3, MAP1LC3A, ANP32B, GBA2, NNT, DDX6, CWC22, SMUG1, RIMOC1, MLLT10, MON2, PICALM, OSBP, PPM1J, METRN, SCUBE2, ROCK1, GDF5, POFUT4, CNN3, CDC40, RECQL, SEC24B, IMP4, NARS1, VWA2, ZNF627, HNRNPLL, ZNRD2, NEDD1, ATG2B, PLCD3, EHHADH, ARHGAP5, TENT4B, C14orf93, SLC25A35, PNPT1, ZSCAN22, BCL2, RBM27, UBTD2, PRP4K, GTF2F1, SLC7A2, CHST3, ZBTB40, FERMT3, GAR1, SNX6, TUBA1C, NAIF1, ARID4B, HLA-F, GPD1L, SPRED2, ZNF814, IGFBP4, CTDSP1, RAPGEF6, CTDSP2, RRP8, HPS5, UBALD2, PIWIL4, ELOA, ZNF691, ACAD9, KLHL9, TFF3, HACD2, EVA1B, SMIM11, C18orf21, ZBTB26, RSF1, PSMC2, FOXP1, LRG1, SOS1, CENPA, SELENOO, ATP2C1, HOOK1, FOXA1, DLEC1, CACYBP, PRDM4, ALS2CL, ZBTB7A, PRPF40A, USP46, MREG, ARFGAP3, RPS25, MRPS21, BAG2, MCAT, ALG10, PLEKHH3, FCHO2, POR, CD226, ZNF148, RNASEH2C, DHX9, CGRRF1, OLFML1, DNAJB11, KDM5A, DBP
Column: mmc2.xlsx-Table_S6-Table_S6_Detailed_information_of_the_autophagic_network_for_BRCA
Caption: Multimedia component 2

Genes (1318): AKAP9, LCOR, MLF2, TRIO, ENO1, THRAP3, SLC1A3, SELENOH, ZNF649, CKAP5, TSC1, CAMSAP1, NUP37, PTDSS2, HIVEP2, GFM2, H4C11, MACIR, PPP1R12A, RNF4, B3GNT5, NUPR1, AFTPH, SH3RF1, ITGA9, PARP4, TNIK, EEFSEC, ABI1, ATG5, TBC1D15, CRACR2B, CCDC191, DCTN2, CNNM4, ATL3, EBPL, RALY, CDIPT, ERI3, ATP2A2, VASH2, SF3A2, CNTROB, GTF2F1, CLIP1, TDP1, PTRH1, SLC30A1, CLASP1, TBCK, GALNT4, NAALADL2, RPL18A, SNRNP48, AARS1, AP1S3, DNAJC7, ATP13A1, GAN, ELK4, MIB1, NDUFS5, VEZF1, HMG20A, ATG7, STXBP4, DBNDD1, DGAT1, FAIM2, FBXO3, HMGB1, ACBD4, FRRS1, ZNHIT3, TMPRSS6, NDFIP1, ZNF33B, ATG3, OTULIN, RHEB, ZNF823, KMT2E, ISYNA1, RFNG, CCDC106, ZNF605, SELENOM, IRF7, MRPS22, PELI1, NAP1L1, FNBP1L, IFT80, SLC44A2, GSK3B, TBCD, SLC3A2, VPS37C, STK38, RECQL5, ERCC4, ZKSCAN8, HRC, HSPB9, F2RL2, CPD, HOOK2, RPS6KL1, TPI1, COMMD2, ARNT, VPS26A, POFUT3, AKT1, SMARCC1, EIF2B5, FXYD6, ARPP19, JUP, RER1, IGFALS, UBE2D1, VAMP4, PPHLN1, CALCOCO2, CD63, SFXN4, SYT8, IDI2, DNAJC4, UBXN11, KIF1B, DDX49, CCDC28B, SYCE2, ASPH, PRRT1, SNAPC3, KPTN, CAPS2, IRF2BP1, YIPF4, LARS1, DDX52, DDRGK1, COPS6, ZFAND2A, AP3B1, EFR3A, TRAF3IP2, SNAP29, QPCTL, EXPH5, S1PR5, RNPS1, CINP, ATG2B, SLC25A35, TMOD2, CIRBP, DALRD3, RNF14, REEP4, ING3, MYL6B, SEC24D, YBX1, RHBDD2, TMUB1, TGFBR1, NEK4, RND3, FOXD4L1, SLC25A32, KLHL9, ATRN, IMP4, GTPBP10, CBR4, AGTRAP, ZNF510, TMEM256, SHMT2, CEP135, CCDC28A, MACROD1, MMP1, UBE3C, ZNF841, LIME1, PSMC4, SNUPN, TRIP10, KDSR, TSC2, VPS4B, ZBTB5, ARPC1A, CTNNBIP1, FBXO4, ZNF180, GNB1L, ZNF358, TEX261, MFAP3, MMAB, FAM53A, ATP8B1, PDZD8, VPS13C, ARIH1, SIGIRR, H1-2, QNG1, TMTC2, MED21, TMEM208, RNF187, MALT1, THSD7B, HIVEP1, EAF1, KCNH1, FOXP4, RHOT2, HSF1, PAQR3, CREB3L2, RFX3, STAU2, NDUFA10, MTOR, ASAH1, VARS2, CYB5R4, HMGXB4, ANK3, TMEM259, CIPC, HDAC10, DPH3, IFIT2, SERINC3, IFI6, CARD14, BICRAL, SLC25A22, RNF145, SLC46A3, SCYL3, ADSL, CFAP157, PTGES2, HINT3, LUC7L, CARS2, BECN1, RAPGEF1, APP, ZNF345, MAMDC4, UBTD2, TRIM27, CHCHD5, HPCAL1, AATF, RAD23A, HDHD3, ZNF689, GPALPP1, MAP1LC3A, HYPK, FAM110B, USP6NL, WRN, ZNF609, SDC4, CCDC61, GRIN1, WNT5A, SEMA3B, CANX, TMEM128, OXLD1, AGAP4, CBFB, BST2, CIB2, SCAMP4, PKM, AP1M1, PIGX, ZNF467, LAG3, MAMSTR, NDUFAF8, RASD2, PEX1, RANBP6, GALNT3, PPP4R3B, FBXO11, SMIM29, CTSF, SMCR8, FAM171B, TMEM167B, GAMT, CYP39A1, ACADVL, HELQ, ATP2C1, HEXD, SLC71A2, NAA15, CBLL1, DOC2B, AURKC, TMEM160, MTG1, GFRA1, ROCK1, BLVRB, TIGD2, DNAJC30, PDIA4, VDAC1, UBLCP1, EIF4A2, TBC1D5, ZNF595, PIK3R4, RAB22A, AP4S1, MON2, MYO1B, RMND5A, TIMM10, TTC21B, ARID1B, COPRS, SOS1, NOC2L, ZNF432, FAM13A, NDUFAF3, TPR, CDKN2AIP, CLMN, ZNF212, UBQLN1, GLG1, RND1, RNF167, RIDA, MRPL57, TMEM161A, AGFG1, OSBPL1A, DENND10, ABRAXAS1, SHC2, TMEM80, PDP1, SDE2, RBBP6, ULK2, KCNJ11, PLSCR3, C19orf53, ZNF839, PMF1, MICOS13, BAZ1B, ZNF529, COL8A1, MPND, EEA1, PIAS4, EMID1, SLC16A3, GABARAP, MRPL12, RABGAP1, PPCDC, RHBDF1, UTP4, ADAM17, CRABP2, INVS, EXT2, C11orf58, PROCA1, AGO2, CNPY2, DCUN1D1, GPR107, BCLAF1, SMIM15, ZNF623, MAPK14, ZNF575, EIF4A3, ATP2A3, FAM135A, MAP1LC3B2, PPP1CB, TTLL5, SARS2, ASPSCR1, LCN12, PICALM, ZBTB10, LAMA2, RSU1, KIF3C, RTN4R, GARIN1A, KRI1, IPO4, STX17, MVK, NOTCH2, SETD2, AXIN2, POP5, PIAS2, MFN1, GFUS, SHKBP1, C21orf58, BTBD9, AGO4, AP1S1, FANCG, TYSND1, SNX25, PRRC1, HINFP, RPS7, ROM1, RNF8, HERC4, CREM, NOSTRIN, FPR3, ANGPTL6, NMB, ALG9, HIGD2A, DAXX, ATG4B, GPD2, SLC25A11, MRPL52, SMIM11, TBC1D16, INIP, KDM3B, KLF3, U2AF1L4, HAUS3, ZNF284, MINDY2, COX15, TMEM102, RAMP1, GPC1, CHAF1A, CFAP70, ARB2A, CARS1, MTMR4, POLK, TMEM65, BOD1L1, KCTD20, PAF1, PHF3, MAP3K10, HEATR5A, MRPS26, PUM1, HSDL2, DBP, GPR75, ZMIZ2, TRAPPC5, P2RX4, TRMU, CNNM3, FLOT1, CCT7, FAF2, GANC, SNRNP35, INO80C, COMTD1, ANKRD16, MSRA, NIT2, LARP1, WDR54, POLD2, REXO2, ZNF829, SETX, PFAS, JMY, SRRM1, SLC8B1, CCR1, NDUFAF4, SLC44A1, VPS37A, PIP5K1A, KLHL25, EYS, DAP3, SULF1, GCHFR, ASTL, CHIC2, KLHL27, GATAD2B, ZMYND11, MTMR12, FBRSL1, MYL5, MACF1, PLIN5, ATP6V0B, TRIM2, MCRS1, TRIM33, MAT2B, TMEM127, UGGT1, ADSS2, CCDC78, TRAP1, RPE, RALGAPA2, REEP2, RHOBTB3, NME4, PDRG1, A1BG, AMH, EPOR, DESI1, SF3A3, MAFK, PPDPF, IPMK, ESRRG, RCHY1, SPIRE2, RAB4B, LDHA, MEIOC, NOL7, POLD1, FAM168A, ATG4D, UBE4B, NSD1, LY6H, TRIM66, BMPR1A, DHCR7, ZNF581, RPA3, OMA1, TLE5, AP4E1, ATP6V1E2, EIF3M, TLR5, MCOLN1, CHTF18, NECTIN2, ATP11A, XRCC3, POP7, KPNA3, SAXO5, DMAC2, HIPK4, PCP2, TARBP1, AUNIP, NECAB3, TAS1R1, SLC46A1, TRAM1L1, NR2F6, NAGK, NPW, NT5C3B, YKT6, KRT18, CSNK1E, TBK1, STK32C, TBC1D23, DESI2, CLSTN2, MED23, APC, PGAM1, SLC26A2, IP6K2, ATP6V1G2, ZNF263, SNIP1, SLC48A1, GGT7, ZNF580, STOML2, GRAMD1C, HSD17B8, LBX2, UBA3, TMSB10, ROCK2, B3GNT8, EIF4EBP3, RAPH1, ENTPD7, UBE2N, RBM4, POLR3E, MSANTD1, EPB41L4A, ARHGAP19, PLAGL1, FLRT3, PPWD1, PABPN1, PTPMT1, IDUA, CCSER2, PREX2, DOP1A, SPAG9, HSPB1, XTBD1, DPEP1, CALM3, ARTN, PTMS, GORASP2, CYP20A1, ZNF784, HECTD1, FAM186A, CHPF2, MAPK3, PCBD2, CTDSPL2, TM7SF2, GEMIN5, YARS1, MIPEP, PAK1IP1, TJP1, NPDC1, DHX30, LTBP3, UBL3, NAPA, ZNF420, RNF5, SENP5, OCLN, CD81, TUT7, PYROXD1, MAPK15, SH2B3, ZNF669, LRRC24, B4GALT3, ZNF335, MAN2A1, RSL24D1, SLC35E3, KCNK15, UNC13D, PRPF6, ZNF511, CUL3, SPTLC2, MRPL23, HSBP1L1, TMEM270, UNC5A, CAMK1D, MAP4K3, ZNF519, TLCD3B, RAD9A, RLIG1, OSGIN2, PNPLA2, PRKAR1A, TSNAX, PSIP1, DNAJC3, UQCC4, CPT1B, CA9, ZNF571, TRIM32, HSPA5, SH3BP1, SEC63, GPR108, CAPN2, WDR25, ULK1, FAM241A, ETV6, OSCP1, DOK7, FDXR, PHF1, TMEFF1, TRMO, NDUFA3, LIN37, TRMT1, KDM8, MB, ZNF226, MTMR10, DEGS2, IGFBP2, CFAP36, RNF130, NUDT18, ZC3H11A, KLHL5, PSMD5, ETV2, MDP1, ATF6, AFAP1, GMDS, AVPR1A, CACNA2D1, DCAF16, CRK, STK38L, HDHD2, WNT3A, SLC17A5, FADS3, CFAP119, RGL2, KIAA1191, GOSR2, PRKACB, RAB33B, DMPK, SLC16A12, POLR1A, PLK2, TNN, EEF2, GAPVD1, MAP3K20, PLPP2, SCP2, YJU2, LTV1, ZNF286A, GGNBP2, H2AJ, UMPS, PARD3B, FAM221B, RPRD2, SACK1F, NXNL2, PTPN14, HID1, FAM131C, ALMS1, AP5S1, METRN, TEP1, DICER1, MIDN, NIPAL1, RSAD2, SUPT6H, CYTH2, THOC7, CMTR2, TUT4, LIMK1, EZH2, USP14, PDLIM2, MACROH2A1, TRIM47, CIAO3, PDE3B, RNF31, PNP, RBM47, MPC1, CMSS1, CARMIL1, ZNF678, CEACAM5, ATP5F1B, SMC6, CILK1, DGUOK, S100PBP, MAP1LC3B, CHAC1, UBASH3B, USP54, MYG1, ATG16L2, GCC2, ZMAT3, IL6ST, ENSA, COLQ, MFHAS1, AKAP8L, CMPK2, RNF11, YTHDC1, TMEM198, AAAS, SLC30A7, EARS2, VIPR1, ZNF471, ATG9A, TEDC1, C2orf81, CCDC116, CLDND1, CDKN2D, SMURF2, TOP2B, DENND5A, RRM2B, PKN3, YES1, FBXO44, POLI, DHX34, DNM1L, TRRAP, STXBP3, MTHFD2, ANKRD39, ERC1, MORF4L1, LGALS8, CWC22, ENTPD4, ACP1, NCOA1, MAP3K13, MACO1, PAH, INSYN2B, COMT, ZNF211, XRN2, ABCC4, LRRC61, PSEN2, NAV3, MYO10, RNF20, DOC2A, DENND6B, EIF5A, CLEC18A, SND1, MBLAC2, PSRC1, SSH3, EPS8, TPRG1, KIF20B, ATP1B3, NICOL1, CNIH2, MRPL21, FLNB, CDKN2A, DBNL, ILKAP, RGS11, SDR39U1, PALM3, GPR155, MAN2C1, CACNA2D2, BDP1, CEP120, TMC3, PAFAH1B2, RBM27, SPATA6L, RNF111, PCSK4, RNF38, STOX2, DMWD, TRIM8, ADAMTS15, CREBRF, ELOVL1, UCKL1, FHIP2A, RUNX1, ATG101, EIF2A, CYB5R5, CCDC85B, IFI35, WRAP53, NR2F1, CLYBL, PLA2G6, RNF139, NXPH4, ZNF414, LMBRD1, CCDC171, AP3M1, DRC12, ZNF660, FBXO34, OTUD7B, RANBP1, TOR1AIP1, ETNK1, TLR6, EIF2AK2, FCHO2, CD320, C9orf40, DUSP19, TAF1A, IRAK4, THUMPD2, ERLIN1, POFUT4, NUP214, EIF2S2, TSN, DNAJC12, DNAJB14, ARL13B, ALPK3, GDI2, TEX10, BOD1, PRKD3, ATP6V0C, TCEA2, BTBD3, ZBTB25, USP34, HAUS8, CSNK2A2, SLC30A5, MYO5A, PDE1A, TAF10, PPM1D, MRGBP, TBC1D8, INTS6, ENPP4, POLR2L, INPP4B, JTB, ADISSP, HACD3, ADCY3, MAPK1, MR1, PKMYT1, SEC24A, DYNC1I2, ATG2A, USP53, PCGF1, SLC25A1, PUM3, CCDC91, PKNOX1, ZNF221, ZNF12, EPM2A, PRRT2, DPP7, ZHX1, DUT, ACVR2B, TSLIG3A, SETD5, DLG1, DNAJC22, DHPS, PHF20L1, SFXN5, CLDN12, CNOT4, TTPAL, TAF11, FNDC3B, GPX4, FAM161A, IGF2R, STMN1, GAS7, PHKB, SESN3, BTBD7, ZNF532, TIGD4, UCHL5, NUDT14, KLHDC1, SBSN, CTXN1, ATP5PF, ATG9B, MAPK6, ALKBH7, PRDM2, BLZF1, CBX5, LSR, SPTBN5, EIF4B, MRM2, PSMD9, PARD6A, VPS13D, ILRUN, DCHS1, ZNF106, MNAT1, SLC41A3, ZCCHC2, PPM1L, YWHAQ, POLE2, EMC6, ANKRD13D, TEKT2, UBL5, ZNF791, JOSD1, WWTR1, ZNRF1, MANBAL, C2CD2L, ANKRD9, RYBP, ACTB, KCNQ4, CACYBP, MEPCE, SH3GLB1, PCYT1A, SLC25A33, CHST11, UHMK1, ADAM10, TMEM258, RANGRF, PPP5C, YY1AP1, RAN, MYBL1, USP28, ZBTB8B, CFAP410, KIF5B, TMEM147, GTF2H4, TCF20, ATF7, OSGIN1, MNX1, EFCAB7, PHF19, NRL, MTMR6, P2RY1, CASKIN1, MIS12, NFYC, TXNDC16, KCMF1, FUBP1, SSH1, TUSC1, CNOT6L, MTA2, IFITM1, CALM2, ZNF134, RUBCN, TST, FASTKD2, PGP, IVNS1ABP, TRIM23, ASH1L, BRMS1L, SLF1, MEOX2, POLL, LIMCH1, P4HTM, PIK3CA, CNOT6, UBXN2A, KHK, TTC33, PSMG3, TMEM175, POLR2E, MAP4K5, ZFYVE27, NDUFS1, TBCCD1, PEF1, JMJD7-PLA2G4B, CEPT1, INTS3, HM13, ZNF821, TMEM205, NUMB, SEC31A, USP49, H1-10, ANO9, ZNF277, SPTY2D1, CENPC, ZSCAN23, SAAL1, AIP, B3GNT2, SGMS1, BID, IQGAP1, LYN, OSBPL11, ZNF808, SLC5A10, TOMM34, PCED1A, PPAN, CALR, DBR1, LMF2, SLC25A3, PDK1, SAXO6, ZNF506, EGFR, CNST, PERM1, CHID1, SEC61A1, NUP54, WWP1, ERF, LDHB, TBCA, LGI4, WIPF2, SIN3A, EDEM3, TRANK1, NEURL1, CRY2, TOM1L1, CDC73, SMIM7, COG5, RIMOC1, NCAM2, RB1CC1, ZNF594, SIM1, KIAA1586, PBX1, PHETA1, TBL1XR1, PCBP4, NCK1, JADE2, TRAIP, FAM76B, INAVA, ZNF445, RNF122, CRIP1, THAP7, USP33, EXOSC3, ABCA5, UFC1, SLC25A39, MAZ, EIF2B3, RNF208, RHOB, DNAJB4, KLHL42, CHD9, ABCD3, ZBED3, TOR1AIP2, ATG16L1, EXOC1, SLC1A7, KREMEN2, RNASEL, EEF1G, ATG10, PRKAA1, GCH1, PAPOLG, SHISA5, DAZAP1, ABI3BP, IGFBP5, PSME2, NANP, TPT1, ISCA2, FNIP1, ASPHD1, PSEN1, EIF3D, RING1, CD46, NDUFA7, PSD3, H2AC18, FOXJ3, BLOC1S6, NCOA3, SLC7A11, KDM5B, ARL8A, TRNP1, SNX3, ATG12, USPL1, PIK3C3, DCPS, MEIS3, DGKH, GPR65, USP45, SLC11A2, KLHDC10, TRPT1, HACL2, HSH2D, PCYT2, SCRN2, NAP1L4, THAP5, ZNF10, RDH10, KRAS, SMARCAD1, RNASEK, ATG4C, KMT2A, SRGAP1, PLEKHA3, UBE2J1, SLC33A2, PATL1, PCDHB11, GNG13, MPHOSPH10, UNC93B1, MAP4K4, CPTP, RAPGEF2, AGTPBP1, ARFGAP2, NOP53, PFDN4, ZMAT5, ENDOG, STX12, ZNF551, BICRA, FXN
Column: mmc2.xlsx-Table_S6-Unnamed_1
Caption: Multimedia component 2

Genes (150): PDZK1, RIMOC1, ROCK1, TBC1D3B, ZNF428, SEL1L, SERGEF, LMBRD2, CHRNA10, RSBN1L, SOCS7, SMURF2, BATF, DSG2, CCNE1, ARL5B, RNF213, ANKRD40, PSMD7, BTBD6, EIF4G2, TMEM123, SNF8, CHMP6, MAP3K1, KIF27, GSTCD, TCF12, SLC30A6, USP46, NDUFAF2, CRIP2, ACBD4, PGAP3, SCAND1, DLEC1, POMK, RECQL, ATP11B, RBMXL1, LENG1, KRT32, NDUFS8, BOD1L1, IKZF3, PRKDC, CHAD, BTG2, FASTKD4, SYNGR2, GPR132, SYNE2, MTMR10, POLR1E, SIRT3, PIK3R1, NF1, CENPC, RPL22L1, DYNC1H1, NBR1, SLC25A39, TRIO, HSPB1, TRIM8, RAD51AP1, TET2, ENO3, RPAIN, SOS1, PSMB5, SON, SLC6A11, ARMC6, RBM42, TMF1, NT5M, USP32, RFFL, TMEFF1, QTGAL, ARL16, MT1X, PNPLA8, MON2, PPFIA1, CDC27, RPAP2, GALNT4, SCRN2, NDUFC1, CEP350, GPATCH2L, KDM5A, CTR9, HMBOX1, WAPL, TSLIG1, POLR2J3, TCIRG1, CBX4, SERPINA5, OXLD1, TAPBPL, KLHL9, CLTC, ZNF124, ALG10, CBL, ESCO2, RHOT1, MRGBP, SDR39U1, PIGW, KIAA0586, RCC1L, AEBP2, TRIP11, DGKE, ABCD4, ECT2, WAC, ZNF444, IFITM2, RPL14, CD320, AREL1, ENTPD6, PLEKHH3, PLCD3, RBM27, NUBP1, GAPVD1, SF3B3, MTERF3, SHARPIN, PSME4, FBXO5, SNAPC2, CDK2AP2, YLPM1, TP53INP1, RNF6, TRAPPC10, TBC1D9, WIPF2, HEXIM2, FGFR1OP2, ERBIN, OTUD6B
Column: mmc2.xlsx-Table_S7-Table_S7_Detailed_information_for_BRCA_extracted_from_the_autophagic_network
Caption: Multimedia component 2

Genes (22): ATG2B, ATG101, ATG4C, RUBCN, PDK1, MTOR, BECN1, ATG4D, PIK3C3, MAP1LC3A, TSC1, PIK3R4, ATG9B, ATG16L1, ATG3, ATG4B, AKT1, RB1CC1, RHEB, PRKAA1, SH3GLB1, ATG16L2
Column: mmc2.xlsx-Table_S7-Unnamed_1
Caption: Multimedia component 2

Genes (46): RBMXL1, ECT2, POMK, BTG2, SF3B3, MTERF3, SOCS7, RBM42, POLR2J3, CLTC, HSPB1, GALNT4, TMEM123, BOD1L1, TP53INP1, TMEFF1, SHARPIN, SON, MRGBP, TRAPPC10, ACBD4, LENG1, ALG10, RPL14, SLC30A6, FBXO5, CENPC, ANKRD40, ZNF444, PIK3R1, DSG2, SIRT3, CCNE1, SCAND1, RPAIN, ROCK1, TSLIG1, KLHL9, ATP11B, RBM27, RPL22L1, HEXIM2, SOS1, CD320, RECQL, CDK2AP2
Column: mmc2.xlsx-Table_S8-Table_S8_Candidate_autophagic_regulators_in_BRCA
Caption: Multimedia component 2

Paper: PMC8148052
